Paper: PMC4869286
Source: Rummagene, which extracts columns of genes from supplementary tables. Genes are given as human symbols even where the study used another organism, and not in the table's order.

Column: 13048_2016_Article_240.nxml--Genes_differentially_expressed_between_SKOV3-NV_and_SKOV3-C1_vehicle_treated
Caption: To further analyze genome-wide differences in cisplatin response between SKOV**3**  Genes Differentially Expressed Upon Cisplatin Treatment of SKOV3-NV and SKOV3-C1 Cells. SKOV3-NV and SKOV3-C1 cells were treated with vehicle (DMSO) or 25 μM cisplatin for 24 h (n = 3/group). RNA was isolated and Affymetrix HTA 2.0 arrays were performed to determine cisplatin-induced differences in gene expression in SKOV3-NV and SKOV3-C1 cells. The top fifteen annotated, protein-coding genes (p < 0.05) differentially expressed in either direction are listed below, as well as EGR1, which was the sixteenth gene change for SKOV3-NV cellsGene symbolPRKCATMEM117PTPRGPTPRMMSI2CDKAL1DPYDPITPNC1SBF2SAMD12TENM1GTDC1EXOC6BCDH13FTO--SNAI1NR4A3PMAIP1FRG2GADD45ACCL26RND1TNFAIP3CCL20BIRC3HBEGFATF3IL1AZNF280AIL8
Genes (30): EREG KCTD4 PSG3 OLFM2 ACSM3 PSG1 DPYSL5 ALPK2 RRAGD IL1A ANPEP PDE3B POPDC3 DPP4 NMUR2 ADAM23 SLC43A3 LAPTM5 CTH S1PR1 POF1B DSC3 CYP1B1 EPHA7 PKP2 SEPTIN3 AKT3 SH3BGRL2 CYP24A1 GPC4

Column: 13048_2016_Article_240.nxml--Genes_differentially_expressed_between_SKOV3-NV_and_SKOV3-C1_Cisplatin_Treated
Genes (29): APOO ARL14EPL EGR1 PPP1R15A RND1 RAET1L TNF PDK3 GLDC RHOT1 RPS6KA3 IDI2 USP9X SNAI1 ARL14 ULBP2 H4C15 THBS1 MYO9A CCBE1 CDH6 TBL1X KDM6A IL6 ZNF280A GDF15 BRWD3 CCL20 DDIT3

Column: 13048_2016_Article_240.nxml--SKOV3-NV-veh_vs_SKOV3-NV-cis
Genes (31): CXCL8 FRG2 PPP1R15A TMEM117 DYM FTO MSI2 PRKCA ATF3 MAML2 HBEGF RND1 ZNF280A CDKAL1 GADD45A PTPRM PTPRG SBF2 SNAI1 DPYD NR4A3 SPTLC3 EGR1 CDH6 ARL14 TNFAIP3 DDIT3 CCL20 EXOC6B TNF TRHDE

Column: 13048_2016_Article_240.nxml--Unnamed_4
Genes (30): PITPNC1 CDKAL1 MSI2 PMAIP1 GADD45A FTO DPYD TMEM117 SBF2 CCL26 ZNF280A CCL20 QTMAN RND1 PRKCA FRG2 ATF3 TENM1 TNFAIP3 SNAI1 HBEGF CXCL8 NR4A3 BIRC3 EXOC6B SAMD12 IL1A CDH13 PTPRM PTPRG

Column: 13048_2016_240_MOESM2_ESM.xlsx-NV-C1-veh-Gene_Symbol
Genes (516): NPIPB6 TIAM2 GADD45B INSIG1 ARMCX3 SPP1 SAMD9 PSG5 CEACAM20 MAP7D2 H1-1 USP18 IL20RB DPP4 EPB41L5 BCAT1 DPYSL5 TNIK CDKL5 H4C8 ARRB1 CIB2 WASF3 MRLN FBXL20 SAMD12 MYO1D ANKRD10 TRPC1 PPM1E H4C4 LPCAT2 GRB10 MATK ZC3H6 B4GALT6 LOXL4 NAP1L3 NPR2 MED12L DRAM1 ROBO1 AHR MORC4 UPP1 HCN2 PLAT ANAPC1 BCL2L11 F2RL2 UPK3B EGLN3 DOCK4 JPH1 FOXO4 H1-6 NTNG1 RAB6B LAMB1 ZBTB33 HES1 PALB2 CACNA2D1 NMUR2 GNPDA2 IGFBP5 ADGRE1 GLB1L2 NCAM2 PRAF2 VAT1 IGFN1 MID2 E2F5 HAVCR1 UGT8 RASGRP1 VLDLR ATL1 FBLN5 ALPK2 NUDT11 PSG3 PTGER4 IGFBPL1 BEND4 SCN8A PSG1 SPATA6 PSG6 GRK3 NEXMIF BIRC3 OSBPL6 DIXDC1 MRAP2 PSG8 NRP2 SCML2 RNF148 RBM11 HSD17B7 ANO4 GJB5 STS CASP4 SLC9A2 SACK1B PRKX PCDH19 VGLL3 SAMD9L CCL2 FRMD3 SPIN4 SH2B3 C1QL1 NT5E SPC24 IL1A CYP24A1 SET MOXD1 PRSS12 EDN1 CYP2J2 RPS6KA6 MSI1 POGLUT3 POPDC3 CTTNBP2 MLF1 ARHGAP18 CASK GNE PSG7 PKIA PLCH1 FMNL1 TMTC1 SLC27A2 FN1 TGFBI GABBR2 ITGB4 SLC40A1 FBXW10B EPHA7 CLCN5 GUCA1C SYN2 NPAS2 PSG11 TLL1 SGK2 ZNF711 MFGE8 LRP4 TRIM6 RHBDL3 GLYR1 STK33 SHROOM2 LTBP1 ADAMTS9 S1PR1 CCN2 PSME2 SLC25A27 LONRF2 FBN1 GCNT4 SH3BGRL2 MAMDC2 STX11 LSAMP CRYAB TSHZ1 PSG9 ANKMY2 SCEL SOX9 MOSPD1 MARCKS RIMKLA ARID3A TGFB2 MLLT3 AGFG2 SLC6A8 CCDC80 MARK1 C3 SLC10A4 PPP4R4 BAIAP2L2 PGM2L1 POPDC1 IFI6 RCAN2 ADAM23 OPRK1 APOL6 NES TIMD4 FYN TANC2 LHFPL6 RAB34 PTPRD FRMPD3 FAM171A2 FAM184A SGPP2 ADAMTS5 DNAJC6 MMP16 ENO3 TNFRSF10A GADD45A CCDC93 SH2D4A SLC4A8 FZD8 TP53INP1 AS3MT REPS2 VASH1 CADM1 B4GALNT1 PTPN4 CLMP CDYL2 PARD6G TNFSF13 REEP1 PITPNC1 SOBP SLC1A1 PSG4 SP140L ZFHX4 MAP7D3 ESR1 CES2 MXI1 KCTD12 TC2N BLID SQOR FOXQ1 SLC6A17 NAPEPLD CNKSR2 BATF3 LGR4 TTPA MAPT SLC39A8 RTL8A NHERF2 AKT3 IGFBP1 MMP7 ATP7A SOWAHC LPAR4 PDE3B DCLK2 CYB5R2 DCAF12L1 SSBP2 CGNL1 ZNF704 TMEM92 MLKL ACAA2 BZW2 BUB1 ADGRF4 ZNF608 TMEM145 ANPEP EEA1 SIPA1L2 TMEM45A GLIPR1 FAM43A RNASE1 ARRDC3 ANKRD34B RNF157 EEF1A2 TNC CYP2S1 PDZK1 PADI1 CYP1B1 OR2AT4 ACSM3 LIPH SLC44A2 EIF4E3 PTGIS RRAGD TMEM45B GCNT2 TNFRSF9 FOXI3 LIMCH1 BST2 WIPF1 GATA6 EFEMP1 CTH PRRG4 PBDC1 OPHN1 POTEF ARHGAP26 H2AC6 LAPTM5 ADGRF1 CCNG1 SERPINB1 FBXW10 GLCCI1 GBP1 PKP2 PSME1 TBC1D4 SIAE SLC16A9 SERINC2 GPR176 IRF6 ICAM2 MLLT11 SECTM1 FRRS1 ZDHHC23 CDHR1 EREG FNDC5 CA13 WFDC12 TMEM87B FAM120C KCNMB4 C1QL4 PSTPIP2 HECW2 PROS1 GBP3 RIGI HSPB8 LRRC17 MMP1 OAS3 CSF2RA JAG1 GABRA3 GXYLT2 MERTK SNCG PLAAT4 DOCK10 MPZL2 RAB39B TNFRSF21 IL31RA DUSP4 GPC4 SEL1L3 ZNF699 CDON ENPP1 ELOVL2 SLPI ARMH4 DYNAP FAXC NPIPB11 WNK3 IFIH1 TRERF1 POTEE ARID5B TCP11L2 NRG1 KRTAP2-3 GAL3ST1 GPR27 INTS6L KCNC3 TMEM150C IDH1 RBPMS2 S1PR3 PRKAR2B MEIOB FFAR4 NEO1 SLCO2B1 FBXO27 MYO5B CXCL1 LPAR3 MGST1 SPTLC3 MKX SRPX IDO1 DIRAS1 ZC3H8 PI3 IFI16 TAOK3 SMAD9 DLX3 LBH ERAP2 CLMN C2orf76 LY6K TTL GABARAPL1 SLC43A3 ITGB3 MAP3K5 CLDN7 ATP8A1 GBP5 TRPC4 GULP1 FRK KIT FARP1 MYEF2 IGFBP7 KCTD4 CHN1 PPARG FRMD4A STOX2 CHRNA3 IFI27 PSMB8 ASS1 GJA1 UST MCMDC2 TSPAN18 MXRA7 EPCAM DSC3 PSG2 ABCC3 CCNA1 ANKRD1 GALNT14 MRAS NRCAM INSR MYPN NRIP3 SATB1 LRRN4 DIAPH2 SP110 CLDN16 TMEM98 TMEFF1 POF1B LGALS3BP MN1 C6orf132 PLAU DOCK11 POTEI RBKS ETV4 RXFP1 NKAP CDH10 OAS2 ADCY1 CYB5A OLFM2 CLCN4 C1orf21 CD68 DPY19L2 SEPTIN3 SERINC5 SLC6A9 SEMA3A CADPS2 SPRY3 ELL2 UNC13D AREG ZNF311 PTCH1 PRKD1 ARHGAP44 POTEJ NCR3LG1 ABLIM3 FA2H AFG2A MALL SERTAD4 ACTBL2 SGK1 HMGB3

Column: 13048_2016_240_MOESM2_ESM.xlsx-NV-C1-cis-Gene_Symbol
Genes (534): RALGPS2 CXCL8 PRKAR2B CXCL1 FAM120C SLC20A1 SENP7 PDZD11 RBM11 MLLT11 STC2 GRK3 PSG6 TBL1X ENPP1 PRKDC TNFRSF10D MYO5B THBS1 PROS1 ATAD5 RGPD4 CYP1B1 ARL14EPL OPHN1 PHKA1 CCDC138 MMP19 SAMD9 PPP1R15A POTEI LACTB PLAT SNAI1 CACNA2D1 NHERF2 ATF3 SLC1A1 TOGARAM1 TMEM185A SNX12 CA13 BMPR1A PXK OGT STOX2 CLDN7 FBLN5 EPCAM CDH6 ADAM23 C1QL1 LIPG ATG2B TNFSF13 DIAPH2 RTL8C PSG1 IDI2 TMEFF1 CDH2 NFIX CSAG2 GAD1 EFNB1 EREG PKP2 PI3 AS3MT PDK3 KLF7 DIXDC1 EEF1A2 RAET1L ANKRD34B PBDC1 PCNX1 GDPD1 DUSP6 OTULINL B4GALT6 PPP3CA CXCL2 SYN2 CMSS1 CHD7 LPCAT2 ULBP2 MNS1 CYP2R1 CCL20 RGPD5 CCDC93 TAF9B UPRT REEP1 CRYAB PRKX KCTD4 PSTPIP2 BRWD3 SLFN5 ZDHHC9 SPRY3 THOC2 MOXD1 MYO1D LHFPL6 POPDC1 POTEJ TNFRSF10A SLC44A2 ROBO1 VAT1 GUCA1C EPB41L5 FUT8 BCAT1 CYP2S1 CPD LONRF2 GBP3 TMEM87B BATF3 TGFBI CHRNA3 MYLIP EDN2 CCDC167 MID2 TMOD1 CLCN5 CPNE8 CDH16 CSTF3 FBXO27 SMARCA1 FN1 ZNF711 PTX3 PLCB4 ARID5B DSC2 CLASP1 SIPA1L2 MARK1 ANTXR1 HERC1 ARFGEF1 CYP2J2 NDRG3 LOXL4 SET PHF6 CYB5R2 TRPC4 RAB6B TTPA PRRG1 BTG1 PTPN4 OAS2 ENOX2 ACTBL2 CCNE1 STAU2 RNF144B GLDC ABHD17C HYKK SLC39A10 PGM2L1 DPYSL5 ATG4C LRRCC1 STAG2 KIT C2orf76 LIPH DCLK2 NEO1 SLC43A3 ABCB7 ARHGAP21 CTPS2 CSF2RA POPDC3 PRKAR2A F2RL2 TARBP1 HSPB8 PPP2R3A STRN3 PHKA2 EML1 ZWILCH FLOT2 TMEM145 PRPS1 TOP2B IL13RA1 CADM1 NUDT11 STK39 SLC9A6 HERC5 ADAMTS5 RBPMS2 ZBTB33 WASF3 GCNT4 ANTXR2 CCBE1 SCN8A BUB1 CERS6 EZH1 RFPL4AL1 GLRX3 ACSL4 RGPD8 PREX2 PTGER4 MCUB E2F5 CBX4 S1PR1 CHM DPP4 ZHX2 ACTR3 GXYLT2 ARMH4 DDIT4 IL20RB ANAPC1 MOSPD1 MAP7D3 LRRC1 RHOT1 CD24 ANKRD36 MN1 DHRS2 SCO1 APOO RGPD1 SEMA3A VRK1 SPP1 ADD3 GDF15 TSPAN6 CASP4 ARID3A TANC2 ZNF699 SULF2 H1-0 GPR27 PSG4 ASAP1 RNFT1 CCL2 SLC30A4 HBEGF RPS6KA3 WWP1 SYCP2 SLC39A8 TAOK1 TCP11L2 PSG3 NRCAM ATP6V0A1 ZC4H2 ZFP69B EEIG2 NPR2 C4B TBC1D12 MPP1 HES1 PARD6G FBN1 TRIM6 TTL FRMD3 IFIH1 TMSB15A TAP2 OSBPL6 USP9X TPM1 MXRA7 ATP7A RGPD6 INSIG2 GABARAPL1 CTH APOL3 VAMP7 MBOAT2 BST2 ANPEP ELOVL2 AGMO SH3BGRL2 TBC1D4 RAB3A ALPK2 PSG2 ZC3H6 KCNMB4 PPP4R4 SLC25A27 ATRX SHISA2 POTEF DOCK10 DRAM1 TCEAL9 ARL14 RASGRP1 PRRG4 NKAP FBXL20 EPB41L4A H4C8 H2BC21 MARCKS RND1 SLC4A8 ANKRD36B GLIPR1 IL6 ZNF404 CYB5A ACAA2 RTL8A TMEM65 MGAT4A SPATA6 ZNF280A DYM USP27X IGFBP7 NFKBIE SHLD2 LAPTM5 ROCK1 RAB39B LGALS3BP MMP7 PLOD2 FAXC CYP24A1 RIMKLA LYST UACA CDYL2 KIF4A NFIA FAM171A1 SMS CEACAM20 DDX18 RPS6KA6 DOCK11 TMOD2 SNCG TSHZ1 WNK3 MMP1 SAMD9L GPR176 PTPN13 EIF4G3 CSAG1 MSI1 TBC1D19 H1-1 RPS6KA5 IFI27 B4GALNT1 JADE3 SLC30A9 SSH2 IL1A RALGAPA1 LBH RNF157 PSG7 FAAP24 TRPC1 SEPTIN3 CHAC1 EDNRA PSG8 OAS3 BBX RASD1 MCMDC2 ATG4A KTN1 ZNF311 FGF18 RNF122 TP53INP1 GBP5 TMEM171 KCTD12 SH2B3 MED14 ATP11C ZC3H8 ABCA1 PSG11 VASN SLC27A2 MNAT1 PSG9 NF1 KDM6A NMUR2 TMEM154 HPRT1 HCN2 EPHA7 IGFN1 PDZK1 DDIT3 GPC4 SPC24 GABRQ UPP1 SMAD9 PPP2R5E LPAR3 POLR3B SACK1B EVI2B ASS1 PRSS12 TAB3 FOS PRKD1 ZNF883 PSG5 AGL NAA15 FNDC5 WNT7A IRF6 CASK PLAAT4 MYO9A SMARCAD1 CHIC1 PDE3B SLC9A2 OLFM2 SEL1L3 GPR3 ITGB3 CDON GJA1 BLMH AFG2A APOL6 SLC6A17 DSC3 ATL1 ACSM3 DPY19L2 VPS13A GPR137C UPF3B BTG2 ADAP2 EIF4E3 AGTPBP1 TTLL7 MMP16 ANKRD1 RNASE1 ADPRM TIAM2 GNPDA2 FBXO25 TGFB2 RRAGD UGT8 C3 NAP1L3 SCML2 RANBP2 RGPD3 AKT3 FMR1 BRCA1 PEAK1 HOMER2 POGLUT3 KRTAP2-3 H4C15 PAX8 DAAM1 LPAR4 EGR1 LRRTM2 KRT19 CDR2 FMNL1 MTMR8 PALB2 POLA1 HERC3 TBC1D30 CENPI TMEM98 UPK3B POTEE SLC7A11 TTC3 CLMN TMEM131 TNF TTC39C POF1B HEATR5A SLC10A4 BRWD1 MLF1
